Paper: PMC11256103
Gene lists read by software from the paper's tables and supplementary files (Rummagene). Names were converted to human gene symbols, whatever the organism studied; row order is not kept.

Column: ao3c08088.nxml-Table_2-component; ao3c08088.nxml-Table_7-component
Genes (4): C2, C3, C4A, C5
